Gene lists read by software from the paper's tables and supplementary files (Rummagene). Names were converted to human gene symbols, whatever the organism studied; row order is not kept.

Genes (32): PLCG2, AKT3, PIP5K1C, PGF, CAB39, RPS6, ITPR3, PIK3C2B, CALM2, RHEB, ULK2, EIF2AK3, VEGFA, PLCE1, DGKH, DGKZ, IGF1, RICTOR, DDIT4, MAPK3, CALM1, PLCB1, INPP5D, RPS6KB1, HIF1A, PTEN, PRKCA, RPS6KA3, PIK3CG, PIK3CA, INS, RPS6KB2
Column: v1.xml-Table_2-Unnamed_0

Paper: PMC6993181
